Source: Rummagene, which extracts columns of genes from supplementary tables. Genes are given as human symbols even where the study used another organism, and not in the table's order.

Genes (6): SOD2, MMP1, CAVIN1, IL24, ALKBH5, ERRFI1
Column: main.nxml--Gene_symbol
Caption: between these two cell lines (MCF-7 and MDA-MB-231) after DS treatment were listed in **Table 6**  List of genes overlapped between the two cell linesMDA-MB-231C/MCF-7CERRFI1MMP1SOD2IL24PTRFALKBH5

Paper: PMC4905937
